Paper: PMC12595282
Gene lists read by software from the paper's tables and supplementary files (Rummagene). Names were converted to human gene symbols, whatever the organism studied; row order is not kept.

Column: mmc2.pdf-5-IL12
Genes (23): IL4R JAK2 ITGB3 MICA MMP1 LHCGR IL17A MMP9 IL18 INHA LTA KDR IL6 ITGA2B LEPR MDM2 IL21 MMP2 LEP IL4 LIF MBL2 MMP3

Column: mmc2.pdf-6-PROKR1
Genes (5): PROKR2 PROZ SELP RAN RETN
